Paper: PMC4884152
Gene lists read by software from the paper's tables and supplementary files (Rummagene). Names were converted to human gene symbols, whatever the organism studied; row order is not kept.

Column: NIHMS68354-supplement-Supplementary_Tables.xlsx-23_Nonsyn_SNPs-Unnamed_9
Caption: and positive affect using bivariate LD Score regression10 (ρ^ = 0.981 (SE = 0.065); **Supplementary Table 1**
Genes (7): H2BC13, MAPT, ZNFX1, STH, DDX27, KANSL1, OR2B2
